Source: Rummagene, which extracts columns of genes from supplementary tables. Genes are given as human symbols even where the study used another organism, and not in the table's order.

Genes (13): FZD1, CTNNB1, PTK7, HMGB1, YAP1, CUX1, PTGES3, MAPK1, HNRNPA2B1, ASAH1, LAMA5, ITGA3, TNS3
Column: 12953_2023_Article_215.nxml--Gene_name
Caption: the fetus develops and grows, the lungs continue to develop and improve. We found **4**  Lung development regulation of 13 DCPs in developing fetal lungLAMA5HMGB10.25HNRNPA2B1ITGA3MAPK1CTNNB1CUX10.544YAP1PTK72.918ASAH1PTGES31.75TNS3FZD1

Paper: PMC10691156
